Source: Rummagene, which extracts columns of genes from supplementary tables. Genes are given as human symbols even where the study used another organism, and not in the table's order.

Genes (57): ABCB1 ADRA2A ADRA2C ANKK1 ATG16L1 BDNF BPI CARD8 CCK CCKAR CD14 CNR1 COMT CXCL8 DLG5 DRD2 FAAH FKBP5 HTR2A HTR3A HTR3B HTR3C HTR3E ICAM1 IL10 IL12B IL1A IL1B IL1R1 IL23R IL4 IL4R IL6 IL6R IL7R IRGM LTF MYO9B NFKB1 NKX2-3 NOD1 NOD2 NPSR1 NPY NR1I2 OPRM1 PTGER4 PTPN2 SCN5A SLC22A4 SLC22A5 SLC6A4 TLR4 TLR5 TNF TPH1 TPH2
Column: v1.xml-Table_1-Gene

Paper: PMC3056499
